Paper: PMC11714206
Source: Rummagene, which extracts columns of genes from supplementary tables. Genes are given as human symbols even where the study used another organism, and not in the table's order.

Column: ADVS-12-2406018-s001.docx-0-Gene_Names
Genes (12): TLR3, TRAF6, IL1R1, TLR6, TLR7, TLR5, TLR1, TLR9, TLR4, TLR2, MYD88, TLR8

Column: ADVS-12-2406018-s001.docx-5-TLR
Genes (10): TLR3, TLR4, TLR1, TLR6, TLR9, TLR5, TLR10, TLR2, TLR7, TLR8
